Paper: PMC1368986
Gene lists read by software from the paper's tables and supplementary files (Rummagene). Names were converted to human gene symbols, whatever the organism studied; row order is not kept.

Column: 1465-9921-7-4.nxml--Gene
Caption: bank and primers were synthesized by MWG Biotech. Primer sequences are summarized in Table **1**  Primer sequencesTNF-αIL-10iNOSIL-12 p40MMP-2MMP-7MMP-8MMP-9MMP-12L32
Genes (7): IL10 MMP12 MMP2 MMP7 MMP8 MMP9 RPL32
